Paper: PMC10141515
Source: Rummagene, which extracts columns of genes from supplementary tables. Genes are given as human symbols even where the study used another organism, and not in the table's order.

Column: metabolites-13-00560.nxml--Metabolic_Pathway
Caption: clonal evolution of the tumor, leading to metabolic adaptations and epithelial to mesenchymal transition. **Table 1**  The list of major oncogenes and tumor suppressor genes that contribute to the pathogenesis of ovarian cancerc-MYCKRASBTAKBRCA1BRCA2PTEN
Genes (18): GLS, LDHA, FABP4, SLC1A4, SLC1A5, BCKDK, SDHB, PSAT1, CS, ASS1, HK2, FASN, FADS2, SCD, ACLY, BCAT1, SHMT2, PHGDH
